Source: Rummagene, which extracts columns of genes from supplementary tables. Genes are given as human symbols even where the study used another organism, and not in the table's order.

Genes (92): ADA, ARTN, AXIN1, CASP8, CCL11, CCL13, CCL19, CCL2, CCL20, CCL23, CCL25, CCL28, CCL3, CCL4, CCL7, CCL8, CD244, CD274, CD40, CD5, CD6, CD8A, CDCP1, CSF1, CST5, CX3CL1, CXCL1, CXCL10, CXCL11, CXCL5, CXCL6, CXCL8, CXCL9, DNER, EIF4EBP1, FGF19, FGF21, FGF23, FGF5, FLT3LG, GDNF, HGF, IFNG, IL10, IL10RA, IL10RB, IL12B, IL13, IL15RA, IL17A, IL17C, IL18, IL18R1, IL1A, IL2, IL20, IL20RA, IL22RA1, IL24, IL2RB, IL33, IL4, IL5, IL6, IL7, KITLG, LIF, LIFR, LTA, MMP1, MMP10, NGF, NRTN, NTF3, OSM, PLAU, S100A12, SIRT2, SLAMF1, STAMBP, SULT1A1, TGFA, TGFB1, TNF, TNFRSF11B, TNFRSF9, TNFSF10, TNFSF11, TNFSF12, TNFSF14, TSLP, VEGFA
Column: 10020_2026_1651_MOESM1_ESM.docx-2-Gene

Paper: PMC13625450
